Paper: PMC9397631
Gene lists read by software from the paper's tables and supplementary files (Rummagene). Names were converted to human gene symbols, whatever the organism studied; row order is not kept.

Column: can-21-0921_supplementary_table_2_suppst2.xlsx-Sheet1-SE-genes_identified_in_all_5_cell_lines_and_the_patient_sample_n_26
Caption: Supplementary Table 2 shows 26 SE-associated genes commonly acquired in both t(4:14)-positive HMCLs and patient-derived MM sample  Click here for additional data file
Genes (18): AUH BOLA1 C1orf21 CCR10 CDH9 CXXC1 EDEM3 FAM47E-STBD1 H1-6 H2AC21 H4C3 HJURP MBD1 NSD2 SYNGR2 TCHHL1 TMEM187 ZC3HC1

Column: can-21-0921_supplementary_table_2_suppst2.xlsx-Sheet1-SE-genes_identified_in_all_5_cell_lines_excluding_the_patient_sample_n_61
Caption: Supplementary Table 2 shows 26 SE-associated genes commonly acquired in both t(4:14)-positive HMCLs and patient-derived MM sample  Click here for additional data file
Genes (42): ALDH16A1 ARHGEF12 AUH BMP8A BOLA1 C1orf21 CCDC158 CCR10 CDH9 CXXC1 EDEM3 FAM47E-STBD1 H1-6 H2AC11 H2AC21 H2BC11 H4C14 H4C3 HJURP HSPB3 IRF2BPL KCNMB2 LIPF LIPJ MBD1 MDC1 NSD2 PITPNC1 PLD1 PMF1 RAB37 RGL1 SETBP1 SMG6 SOX11 SYNGR2 TCHHL1 TLCD5 TMEM187 TOX2 TUBB ZC3HC1

Column: can-21-0921_supplementary_table_2_suppst2.xlsx-Sheet1-SE-genes_identified_in_3_of_5_cell_lines_n_473
Caption: Supplementary Table 2 shows 26 SE-associated genes commonly acquired in both t(4:14)-positive HMCLs and patient-derived MM sample  Click here for additional data file
Genes (330): ACSL6 ADAMTS4 ADARB1 ADM AFG2A AKR1D1 ALDH16A1 ALDH8A1 ALG1L2 ALPP ANP32E APIP APRT ARHGAP4 ARHGEF12 ARHGEF38 ATG3 AUH BAX BCAN BCL2L12 BEND3 BGLAP BHMT BMP8A BOLA1 BRWD3 BTC BTLA C1orf21 C6orf47 C9orf50 CACYBP CALHM1 CALM3 CAMTA1 CATSPER1 CBX2 CBX4 CBX5 CBX8 CCDC158 CCDC40 CCN4 CCR1 CCR10 CD200 CD28 CDC6 CDH9 CDKN2A CDT1 CKS1B CLIC5 CNDP1 CNDP2 CNMD CNTNAP1 COG4 COMMD4 COPS5 CRABP2 CRHR2 CSF2 CSNK2B CSPP1 CUL1 CXXC1 CXXC4 DCC DCPS DDIAS DIPK1C DIS3L2 DNAJC22 DRC8 DUSP6 E2F6 E2F8 EDEM3 EHF ENOSF1 EPB41L1 EVI5 EZH2 FAM181A FAM47E-STBD1 FCSK FDPS FGFR3 FHIT FLT3LG FOCAD FOSL1 FOXJ1 FRG2C FTL GAL3ST3 GALM GALNS GAS2 GDNF GFI1 GGCX GOLGA6C GOLGA6D GON4L GPANK1 GPR141 GPR156 GSK3B GTSF1L GUCY1A1 GVQW3 GYS1 H1-6 H2AC11 H2AC13 H2AC14 H2AC20 H2AC21 H2AC4 H2AC6 H2AC7 H2BC11 H2BC21 H2BC9 H3C10 H3C2 H3C4 H3C7 H3C8 H4C14 H4C2 H4C3 H4C5 H4C8 HAX1 HBS1L HFE HJURP HMGN5 HNRNPA1 HNRNPD HNRNPDL HNRNPLL HOMER1 HOMER3 HOOK3 HSPB3 IFT80 IGF2R IL3 INSIG1 IRF2BPL IRS1 ITGB5 JAKMIP1 KCNJ18 KCNMB2 KIAA1217 KIRREL3 LARS2 LCA5 LDHA LEFTY2 LETM1 LIMD1 LIPF LIPJ LSM2 LTAP1 MAF MAGIX MAT2A MBD1 MDC1 MREG MRTFB MTRES1 MYADM NAA10 NCALD NDUFA12 NECTIN4 NFIL3 NHERF1 NIBAN1 NKIRAS1 NKPD1 NNT NPHP4 NSD2 NTM NTMT1 NUDCD2 OCSTAMP OTUB2 PABPC4 PACS1 PAIP1 PAQR6 PARM1 PARN PBX1 PCDH8 PDHX PEX7 PIEZO1 PIH1D1 PITPNC1 PKLR PLD1 PLEKHA7 PLEKHH3 PLP2 PMF1 PMF1-BGLAP POC1B POLR1G POU3F4 PPARGC1A PPP1R2 PPP1R42 PRICKLE3 PRMT1 PRPF19 PRPF3 PRR15 PSMC3IP PTCH1 PXN RAB28 RAB37 RAB43 RALGPS1 RANBP3L RAPH1 RBBP8 RETREG3 RGL1 RNF170 RNLS RPRD2 RUMY1 RUMY3 RUMY4 RUNX2 S100A10 S100A11 S100PBP SACM1L SAPCD1 SEMA6D SETBP1 SH3BGRL SHC1 SHROOM3 SIAH3 SLC13A3 SLC15A3 SLC17A7 SLC25A45 SLC2A9 SLC35G2 SLC3A2 SLC9C1 SMC4 SMG6 SNX18 SNX19 SOX11 SOX4 SPINK2 SPP2 SPRY1 SRPK2 SRR SRSF7 ST3GAL4 ST3GAL6 STAG1 STAG2 STBD1 SUPT3H SYNCRIP SYNGR2 SYT12 TBC1D16 TCHHL1 TENT5D TET2 THAP12 TIRAP TK1 TLCD5 TMCO1 TMEM109 TMEM187 TMEM212 TMEM250 TNIP2 TOX2 TRAPPC6A TRDMT1 TRIM47 TRPM8 TUBB TUBG1 TUT1 U2AF2 UBAP2L UCK2 UMPS USP38 VARS1 VIM WDR1 WFDC5 WNT11 XPNPEP1 YARS1 YES1 ZC3HC1 ZFAND5 ZNF282 ZNF398 ZNF425 ZNF740 ZNF786

Column: can-21-0921_supplementary_table_2_suppst2.xlsx-Sheet2-ACSL6
Caption: Supplementary Table 2 shows 26 SE-associated genes commonly acquired in both t(4:14)-positive HMCLs and patient-derived MM sample  Click here for additional data file
Genes (329): ADAMTS4 ADARB1 ADM AFG2A AKR1D1 ALDH16A1 ALDH8A1 ALG1L2 ALPP ANP32E APIP APRT ARHGAP4 ARHGEF12 ARHGEF38 ATG3 AUH BAX BCAN BCL2L12 BEND3 BGLAP BHMT BMP8A BOLA1 BRWD3 BTC BTLA C1orf21 C6orf47 C9orf50 CACYBP CALHM1 CALM3 CAMTA1 CATSPER1 CBX2 CBX4 CBX5 CBX8 CCDC158 CCDC40 CCN4 CCR1 CCR10 CD200 CD28 CDC6 CDH9 CDKN2A CDT1 CKS1B CLIC5 CNDP1 CNDP2 CNMD CNTNAP1 COG4 COMMD4 COPS5 CRABP2 CRHR2 CSF2 CSNK2B CSPP1 CUL1 CXXC1 CXXC4 DCC DCPS DDIAS DIPK1C DIS3L2 DNAJC22 DRC8 DUSP6 E2F6 E2F8 EDEM3 EHF ENOSF1 EPB41L1 EVI5 EZH2 FAM181A FAM47E-STBD1 FCSK FDPS FGFR3 FHIT FLT3LG FOCAD FOSL1 FOXJ1 FRG2C FTL GAL3ST3 GALM GALNS GAS2 GDNF GFI1 GGCX GOLGA6C GOLGA6D GON4L GPANK1 GPR141 GPR156 GSK3B GTSF1L GUCY1A1 GVQW3 GYS1 H1-6 H2AC11 H2AC13 H2AC14 H2AC20 H2AC21 H2AC4 H2AC6 H2AC7 H2BC11 H2BC21 H2BC9 H3C10 H3C2 H3C4 H3C7 H3C8 H4C14 H4C2 H4C3 H4C5 H4C8 HAX1 HBS1L HFE HJURP HMGN5 HNRNPA1 HNRNPD HNRNPDL HNRNPLL HOMER1 HOMER3 HOOK3 HSPB3 IFT80 IGF2R IL3 INSIG1 IRF2BPL IRS1 ITGB5 JAKMIP1 KCNJ18 KCNMB2 KIAA1217 KIRREL3 LARS2 LCA5 LDHA LEFTY2 LETM1 LIMD1 LIPF LIPJ LSM2 LTAP1 MAF MAGIX MAT2A MBD1 MDC1 MREG MRTFB MTRES1 MYADM NAA10 NCALD NDUFA12 NECTIN4 NFIL3 NHERF1 NIBAN1 NKIRAS1 NKPD1 NNT NPHP4 NSD2 NTM NTMT1 NUDCD2 OCSTAMP OTUB2 PABPC4 PACS1 PAIP1 PAQR6 PARM1 PARN PBX1 PCDH8 PDHX PEX7 PIEZO1 PIH1D1 PITPNC1 PKLR PLD1 PLEKHA7 PLEKHH3 PLP2 PMF1 PMF1-BGLAP POC1B POLR1G POU3F4 PPARGC1A PPP1R2 PPP1R42 PRICKLE3 PRMT1 PRPF19 PRPF3 PRR15 PSMC3IP PTCH1 PXN RAB28 RAB37 RAB43 RALGPS1 RANBP3L RAPH1 RBBP8 RETREG3 RGL1 RNF170 RNLS RPRD2 RUMY1 RUMY3 RUMY4 RUNX2 S100A10 S100A11 S100PBP SACM1L SAPCD1 SEMA6D SETBP1 SH3BGRL SHC1 SHROOM3 SIAH3 SLC13A3 SLC15A3 SLC17A7 SLC25A45 SLC2A9 SLC35G2 SLC3A2 SLC9C1 SMC4 SMG6 SNX18 SNX19 SOX11 SOX4 SPINK2 SPP2 SPRY1 SRPK2 SRR SRSF7 ST3GAL4 ST3GAL6 STAG1 STAG2 STBD1 SUPT3H SYNCRIP SYNGR2 SYT12 TBC1D16 TCHHL1 TENT5D TET2 THAP12 TIRAP TK1 TLCD5 TMCO1 TMEM109 TMEM187 TMEM212 TMEM250 TNIP2 TOX2 TRAPPC6A TRDMT1 TRIM47 TRPM8 TUBB TUBG1 TUT1 U2AF2 UBAP2L UCK2 UMPS USP38 VARS1 VIM WDR1 WFDC5 WNT11 XPNPEP1 YARS1 YES1 ZC3HC1 ZFAND5 ZNF282 ZNF398 ZNF425 ZNF740 ZNF786
